Source: Rummagene, which extracts columns of genes from supplementary tables. Genes are given as human symbols even where the study used another organism, and not in the table's order.

Genes (6): FGF1 FGFR1 FGFR2 FGFR3 FGFR4 HMGA1
Column: EC-23-0014.nxml--Genes
Caption: GreenTM Premix Ex TaqTM II (Takara). The primers were designed with Primer 3 software (**Table 1**)  Information for the primers used in this studyFGF1HMGA1FGFR1FGFR2FGFR3FGFR4

Paper: PMC10160558
